Paper: PMC5802023
Source: Rummagene, which extracts columns of genes from supplementary tables. Genes are given as human symbols even where the study used another organism, and not in the table's order.

Column: or-39-03-1003.nxml--Upregulated_miRNAs
Caption: other. For better visualization, the top 10 hub nodes with higher degrees were screened (**Table III**)  Hub genes identified in the PPI networkGene symbolMAPK14PRKCASMARCA5UBE2IDVL3WNT7BCREB5SLC9A1FZD3NFKB1
Genes (10): BCL2, CDK6, IGF1R, ITGA2, JUN, MAPK1, MAPK3, NFKB1, NOTCH1, NRAS

Column: or-39-03-1003.nxml--Unnamed_2
Genes (10): CREB5, DVL3, FZD3, MAPK14, NFKB1, PRKCA, SLC9A1, SMARCA5, UBE2I, WNT7B
